Source: Rummagene, which extracts columns of genes from supplementary tables. Genes are given as human symbols even where the study used another organism, and not in the table's order.

Genes (15): ANXA2 BNIP3 EIF5A2 ELK3 EPS8 ETS1 FERMT2 FGF2 GAPDH HK2 IL1A IL6 LAMC2 NT5E PDK1
Column: 41389_2020_209_MOESM1_ESM.docx-3-Gene
Caption: PDK**1**  Supp Tables 1-6

Paper: PMC7028730
